Source: Rummagene, which extracts columns of genes from supplementary tables. Genes are given as human symbols even where the study used another organism, and not in the table's order.

Genes (25): TTC39C UBXN7 DENND1A ZNF626 NUP54 HIPK3 HP1BP3 PPP4R1 VWA8 NFKB1 ZBTB44 PILRB SERPINE2 ARHGEF12 RSF1 ATRNL1 ATXN1 ST3GAL3 ZFAND4 ARHGEF28 KDM1A HUWE1 TMEM165 YPEL2 RANBP9
Column: 404_2019_Article_5129.nxml--Gene_symbol
Caption: expressed circRNAs were found in patients with PCOS, of which 4 were upregulated and 2**3**  Differentially expressed circRNAs between PCOS patients and controlsATRNL1HIPK3HUWE1TTC39CATXN1CTC-513N18.7PTK2(FAK)ZBTB44TMEM165RSF1NUP54HP1BP3ST3GAL3VWA8SERPINE2ARHGEF28KDM1AZFAND4NFKB1PPP4R1UBXN7YPEL2ARHGEF12DENND1APILRBRANBP9

Paper: PMC6592967
